Paper: PMC9843051
Gene lists read by software from the paper's tables and supplementary files (Rummagene). Names were converted to human gene symbols, whatever the organism studied; row order is not kept.

Column: jci-133-161544-s020.xlsx-Sheet1-Gene_ID
Caption: Supplemental table 1
Genes (262): ABL1, ANAPC1, ANAPC10, ANAPC11, ANAPC13, ANAPC15, ANAPC16, ANAPC2, ANAPC4, ANAPC5, ANAPC7, ANKRD53, APAF1, ATM, ATR, AUNIP, AURKA, BAX, BBC3, BID, BRCA1, BUB1, BUB1B, BUB3, CASP3, CASP8, CASP9, CCDC92, CCNA1, CCNA2, CCNB1, CCNB2, CCNB3, CCND1, CCND2, CCND3, CCNE1, CCNE2, CCNF, CCNH, CCP110, CCSAP, CDC14A, CDC14B, CDC16, CDC20, CDC23, CDC25A, CDC25B, CDC25C, CDC26, CDC27, CDC45, CDC6, CDC7, CDK1, CDK2, CDK4, CDK5, CDK6, CDK7, CDKN1A, CDKN1B, CDKN1C, CDKN2A, CDKN2B, CDKN2C, CDKN2D, CEP104, CEP120, CEP128, CEP135, CEP164, CEP170, CEP19, CEP250, CEP41, CEP55, CEP70, CEP76, CETN1, CETN2, CETN3, CHEK1, CHEK2, CKAP5, CNTLN, CNTROB, CPAP, CREB1, CREBBP, CROCC, CSE1L, CSPP1, CUL1, CYCS, DBF4, DDB2, DLGAP5, DZIP1, E2F1, E2F2, E2F3, E2F4, E2F5, EP300, ESPL1, FANCD2, FAS, FBF1, FERMT1, FTCD, FZR1, GADD45A, GADD45B, GADD45G, GPSM2, GSK3B, H2AX, HDAC1, HDAC2, HUS1B, HYLS1, IFT20, IFT88, KIF11, KIF20A, KIF23, KIF24, KIFC1, KPNA1, KPNA2, KPNA5, KPNB1, LRRCC1, MAD1L1, MAD2L1, MAD2L2, MAP7D1, MAP7D3, MCM2, MCM3, MCM4, MCM5, MCM6, MCM7, MDM2, MRE11, MYC, NBN, NEK6, NEK7, NEK9, NIN, NINL, NPHP4, NUMA1, NUP107, NUP133, NUP160, NUP205, NUP37, NUP43, NUP85, NUP98, ODF2, ODF2L, OFD1, ORC1, ORC2, ORC3, ORC4, ORC5, ORC6, PAFAH1B1, PARP1, PARP2, PCNA, PCNT, PIDD1, PKHD1, PKMYT1, PLA2G2A, PLK1, PMAIP1, PML, POC1A, POC5, PRKDC, PSRC1, PTTG1, PTTG2, RAD1, RAD17, RAD21, RAD50, RAD51, RAD52, RAD9A, RAE1, RAN, RB1, RBL1, RBL2, RBX1, RFC1, RPA2, RPGR, RPGRIP1, RRM2B, RTN1, RTN2, RTN3, RTN4, RTRAF, RTTN, SACK1D, SASS6, SDCCAG8, SESN1, SFI1, SFN, SKP1, SKP2, SMAD2, SMAD3, SMAD4, SMC1A, SMC1B, SMC3, SPICE1, STAG1, STAG2, STARD3, TBCCD1, TCHP, TFDP1, TFDP2, TGFB1, TGFB2, TGFB3, TLK1, TLK2, TMEM33, TNFRSF10B, TOP2A, TOPORS, TP53, TP53AIP1, TPX2, TSKS, TTK, WDR90, WEE1, WEE2, YWHAB, YWHAE, YWHAG, YWHAH, YWHAQ, YWHAZ, ZBTB17
